Paper: PMC6912361
Gene lists read by software from the paper's tables and supplementary files (Rummagene). Names were converted to human gene symbols, whatever the organism studied; row order is not kept.

Column: cells-08-01413.nxml--DiscoveRx_Gene_Symbol
Caption: serial dilution of each test compound. The results of this analysis are presented in **Table 1**  Kd values (nM) for the inhibition of nucleotide binding to the indicated kinases. The most strongly inhibited off-target kinases are shown in red. N.D., not doneCDK19CDK8MAP4K2STK16PIKFYVEMAPK8GSK3AGSK3B
Genes (7): STK16, CDK8, GSK3A, MAP4K2, MAPK8, PIKFYVE, GSK3B

Column: cells-08-01413.nxml--Entrez_Gene_Symbol
Genes (8): MAP4K2, CDK19, GSK3A, STK16, MAPK8, GSK3B, PIKFYVE, CDK8
